Paper: PMC12133092
Source: Rummagene, which extracts columns of genes from supplementary tables. Genes are given as human symbols even where the study used another organism, and not in the table's order.

Column: supplementary_tables_qfae097.xlsx-TableS7-exposure
Genes (127): AASDHPPT, ACAT2, ADH1C, ANG, ARF1, ARHGAP5, ASAP2, BAG3, BNIP3, BRAF, BUB1, C1R, C7, CBR3, CCM2, CDHR5, CHI3L1, CHRDL2, CIRBP, CLEC4M, CLGN, CLU, CNP, CRCP, CSTL1, CTRL, CTSB, DAP, DDX23, DECR1, DPP4, ECH1, EIF1AY, EIF4G2, EIF4H, ELAVL1, ENTPD6, EPS15L1, FBXL4, FKBP14, FKBP1B, FMR1, G3BP1, G3BP2, GABARAPL2, GGA3, GRAP, GRB10, HDAC2, HDLBP, HMGB1, HNRNPDL, HNRNPF, IL11RA, IL18R1, KLK11, KPNB1, LRRC4C, LYZ, LYZL2, MAP1LC3B, MAPKAPK3, MATN4, MEMO1, MMP9, MPO, MTPAP, MYOM2, NAB1, NAGPA, NAPG, NCAM1, NDUFB8, NOTUM, NTM, NUCB1, NUDC, OPCML, PABPC4, PCSK1, PDPK1, PELO, PGLYRP1, PRKCI, PRPF6, PYY, RAB4A, RAB5A, RAB5C, RBM3, RMI1, RNASE4, RNF215, RPL12, RPS4X, RPS5, RPS7, RRAS, RRM2B, SBDS, SERPINA1, SERPINA10, SH2D3C, SH3BP2, SHC1, SHH, SLAMF6, SSMEM1, STAT1, STOML1, TBC1D5, TBCE, TGFBI, TIAL1, TMEM154, TTC9B, UBE2E1, UBE2F, UBE3A, UBQLN4, UFM1, UGP2, UNC45A, USO1, VTI1B, WFIKKN2, WWP1

Column: supplementary_tables_qfae097.xlsx-TableS10-outcome; supplementary_tables_qfae097.xlsx-TableS11-outcome
Genes (15): ADH1C, ANG, CHRDL2, CTSB, IL18R1, MATN4, NAB1, NCAM1, NUCB1, PYY, SERPINA1, SERPINA10, SLAMF6, UGP2, WFIKKN2

Column: supplementary_tables_qfae097.xlsx-TableS12-Plasma_Protein
Genes (9): ANG, CTSB, MATN4, NAB1, NCAM1, NUCB1, SERPINA10, SLAMF6, WFIKKN2
